Paper: PMC9262976 (part 1 of 2)
Source: Rummagene, which extracts columns of genes from supplementary tables. Genes are given as human symbols even where the study used another organism, and not in the table's order.

Column: 41467_2022_31646_MOESM4_ESM.xlsx-Figure_4-Unnamed_2
Genes (39): ACOX2, ACP5, NR1H3, LPL, PTGS2, FABP3, TNFAIP3, JAK1, PIK3CB, CD36, TEC, TAB2, CSNK2A1, TGFBR2, OLR1, PPARG, SORBS1, FABP4, RELB, FOSL2, SQSTM1, CTSK, NFKB2, NFKBIA, FHL2, XIAP, NFATC1, IRAK1, FYN, BIRC3, CFLAR, CSNK2A2, BCL10, ICAM1, OSCAR, TRAF3, PCK2, ITGB3, NFKB1

Column: 41467_2022_31646_MOESM4_ESM.xlsx-RNA-seq_data_2-Unnamed_1
Genes (2422): HPS6, ITPRID2, C1GALT1C1, SEC24D, CAPN15, SLC15A3, NOTCH2, ATG2B, UGGT1, BTG2, AGPAT4, FBXW11, CMTM7, MFAP3, PTPRE, UNC13B, SETD2, LAMTOR1, SLC25A39, MOV10, MINK1, CADM1, SLC9A1, TOMM40, IGSF6, UBE2A, PRKDC, RPS4Y1, MPND, ISCU, SH2D4A, ERN1, ARL4C, TMEM14C, PARP14, DRAXIN, SUMF1, GTF2H3, HLA-C, SLC44A2, EZH2, NCLN, LRCH1, CARM1, APAF1, ITGB3, LRRFIP1, PEAK1, CPEB4, ABCC3, EEF1B2, DYNLRB1, HSPB1, RPS3A, MAP4K4, STT3B, MT2A, SDC1, CASKIN2, PCGF5, SUPV3L1, CCL4, IFT52, PEX14, DHRS4, SLC36A1, GIGYF2, CDR2, ITFG1, SYNE3, PML, JUNB, FAM53B, LNX1, TMEM179B, RHOC, PLBD1, ITGAL, PACSIN3, ALPK1, DNAJC13, GP1BA, SH3KBP1, SEMA4A, FGFR1, NUTF2, IGSF8, NYAP2, MTFR1L, PPM1M, ARHGEF2, KCNJ5, EP400, CFL2, RAPGEF6, ANKRD11, PDK2, SLC18B1, ZDHHC5, SIGLEC10, USP22, LDHA, RNF115, BTBD7, ATP6V0A1, ILF2, AKR7A2, CD63, GPX3, LAMC1, CUEDC1, EFTUD2, RAI1, STAMBPL1, GOLPH3L, DOCK8, BCAT1, VAV1, SYNGR2, MTHFD1, CENPF, GNL3L, NOL12, NECAP2, ELK1, EFR3A, GOLGA4, TBC1D9B, CTDSP1, RGCC, FABP4, GALK2, CAPNS1, GDF15, MTSS1, IARS1, THEM4, CLCN3, SLC7A1, MYO1C, SLA, CSRP2, KCNN4, USF2, FOXN3, TSTD1, SHC1, S1PR2, BAHCC1, CCNF, TMEM132A, APOE, COX5B, F13A1, ITGA6, RNF145, FABP5, CHCHD10, GADD45G, RPL8, BMAL2, H1-0, KDM2A, ACBD5, IGFBP6, BAMBI, KIF3C, SNX5, IQGAP1, TPRA1, HPS5, FAH, NUB1, LAIR1, SLC27A1, MGAT1, NIN, PTGS1, ATP6V0D2, PPARGC1A, PPARG, ITPA, MYO1B, ARPC2, ACOX2, LPCAT2, ARHGAP30, PLS3, LPCAT1, DNM3, TCIRG1, NLN, IFI16, THRA, ALMS1, F5, ALDH4A1, CNP, EBI3, CLIC1, HSPA5, UBE2W, CUX1, LPCAT3, CCL2, CPE, UBE2L6, LIPA, TOB1, CCL19, RPL9, CAB39, RELT, COBL, NFAM1, CST3, NFYC, MAPDA, P3H2, AKAP9, MAP3K6, PLSCR3, TIPARP, OXR1, PLXNA2, ATP11C, ANKH, CLU, MED14, HEBP2, SPARC, UBE4B, MPC1, DESI1, SGK3, C11orf68, APOOL, COPA, SUPT16H, TNS3, GAL, LGMN, APOC2, AQP9, ETFDH, B4GALT1, ARHGAP25, WSCD1, HAVCR2, TAOK1, PRMT2, ITPK1, MET, RHOA, EME2, CALHM2, XPR1, TAGLN, SGMS2, EFNB1, GYG1, TSPAN15, SLC49A3, APOL2, POM121C, TMEM51, CALR, BCL2A1, EEIG1, HELZ, SMC6, TMSB4X, DYNC1LI2, CES1, BZW1, OCRL, KRI1, CTSH, YWHAZ, RPL29, TIAM1, LGI2, RABGAP1L, GALNS, MTIF2, SOS1, SLC39A14, MACROH2A1, RDX, BCAP31, RAB42, LILRB4, VTI1B, PPBP, MAPRE3, FAM156A, CSRP1, SLC16A1, HLA-B, MANBA, SSPN, PPIP5K2, ISG15, DPP4, MDM2, ABLIM3, ERO1A, POP4, ALDH9A1, FAM168A, SLC6A17, CDKN2B, PPP1CA, INAFM2, SYNJ1, PLK1, SLCO4A1, RILPL2, WSB1, AKAP13, PNP, CCDC186, RRBP1, ZNF584, DDIT4L, RPS10, KIRREL2, FNDC10, RAC1, TMEM273, CAPN1, OPN3, TMEM119, CNN2, DNM1, WDR11, ERFE, SPTBN1, BLOC1S2, BIRC3, RPS16, ZFYVE16, ATL1, C1orf21, PCNX4, RCAN3, MSI2, R3HDM1, SELENON, PIK3CB, TPP2, TNF, PNPLA6, ACAA2, MRTFB, HLA-DPA1, TEP1, PGD, ZNF532, GSTM4, PRCP, ACO1, JUP, TMEM127, FGFR1OP2, TIPE1, ABHD3, CFAP119, CD302, ARRDC1, PCDHGC3, RNPEPL1, SERF2, TNNI2, EVI2A, WDTC1, FAR2, ALDH5A1, MYOZ1, COL8A2, ASB13, RAB11FIP4, CIB1, TACC2, RHBDF2, BCL6, NLRX1, SYP, USP14, JKAMP, CERK, MBOAT7, STX16, STAC, ACAA1, RPL13, HCK, RPS18, MEF2D, UBXN11, SLX4, HSD11B1, R3HDM2, RBM33, CDYL, MROH1, C1QB, TRPS1, MON2, SDC2, ANXA4, CCL7, ICE1, FAM110B, ABL2, GRINA, KCP, ACOT13, TNS1, VPS13C, GEN1, LGALS9, SLC27A3, MARCHF2, RRAS, ZNF706, RBM38, SNX30, FCSK, VPS29, FARP1, MIDEAS, PFKP, N4BP2, SZT2, TARS1, IPO7, FAAP100, MEN1, MT1M, GNAQ, ANKRD17, SAV1, PPP2R5E, SAT1, NPHP4, CKAP5, CES2, RER1, PI4KA, COL27A1, MACF1, RMDN3, ELOVL1, CD274, TMEM50A, LRRC8A, ABI1, CTSB, GPNMB, ADAM12, NBEAL2, PITPNA, PINK1, ITGA2, HYAL1, RNF166, THEMIS2, HNRNPF, SLC25A20, CHMP2A, RBFOX2, AHI1, VARS1, ARFIP1, GPX4, CLASP2, SNRPA1, SIPA1, NFE2L1, AKIP1, MYO5A, SULT1B1, TEX10, BCL2L13, TGFBR2, FKBP14, SLC43A3, KLF11, OLR1, CLN6, FCGR3A, DGKZ, TNPO1, LOC102723996, CMIP, CALCOCO1, NPL, ATP6V1C1, UBE2E2, INPP5B, FDX1, IGF1, CIAO2A, LYST, EXOC5, TNFRSF1A, TRAK2, MID1IP1, RLIM, PSME2, CDC14B, RPS8, UBR5, ATP1A1, CDK18, TCP11L1, TERF2, ZNF395, ADAMTS14, NCF1, SLC6A8, SAMHD1, GNS, PTGIR, TCTN3, ALCAM, COL6A1, GM2A, BRI3, CALML4, ESPL1, RAD54L2, MAPRE1, RHOG, ZCCHC14, SHC3, MIEF1, DMAC2, MTMR14, FXYD5, RNF111, C6orf62, FAM168B, PDE3B, TXLNA, EVL, EEPD1, PPM1N, HMGCL, TRRAP, GYS1, NABP1, PAK1, SFMBT1, SLC16A7, SNX29, CLEC11A, PDHB, FILIP1L, DOK1, SEMA6B, ATF7IP, HTRA3, TMEM138, PLA2G4C, HERPUD1, CEBPB, SLC26A11, RASSF2, RCE1, H1-2, CMAS, MDN1, LOC112694756, HRH2, LGALS1, CCL5, NBPF12, OTUD4, SEPTIN11, SOX13, RASL11B, CRTAM, BCKDK, MICB, COL6A2, PDK1, SLC25A12, POM121, AVL9, SORBS1, DNM2, CD59, ZXDC, STX12, SLC35F2, GPI, NUP205, AHDC1, FCHSD1, FAM78A, FLI1, RMND5A, SAMD4A, GNB2, OPA1, ATP5MC1, SMPDL3A, ARRB2, MYCBP2, BMPR2, LAMTOR5, PHLDA3, SLAMF8, MGST1, MBTPS1, TMC6, GALNT14, DYNLT1, TSPAN31, NUP50, CCDC32, TNFRSF11A, PEX11B, PDCD1, HUWE1, RTN4, MCOLN3, CARD19, ADA2, LYPLA2, CDK13, CMTM6, ZNRF3, TMEM65, CYFIP2, PEPD, ATP13A3, SBF1, DOK3, RCBTB2, CDC73, STK38, ZNF274, MT1G, PRAM1, AKAP6, ABR, CDC42BPA, ATG2A, ZBED6, CLEC12A, UBE4A, TLE5, GPT2, SNRNP200, AGO1, RPL23, NECTIN2, USP36, TTC39A, FKBP11, SPTAN1, NR1H3, ZBTB7B, NES, RAP1B, MCM3AP, DYNC1H1, ARID3A, EDEM3, ITPKB, KCTD10, RNASE1, FOLR3, CHD3, DRAP1, ITCH, FZR1, ERC1, PTP4A2, S100A8, NF2, PLCB2, MAST4, SRRM2, ARF1, HERC6, MOSPD1, DHCR24, CCDC71L, ELMO1, STK24, NDUFS3, MIMS2, SELPLG, ERG28, NCOR2, CCDC69, ATG7, C1orf54, NHSL3, DCTN5, CCDC6, BPTF, CKB, YBX1, ZNF587, PRRC2C, GALNT12, RELB, PKIA, CCM2, DCAF1, APH1A, TMBIM1, TALDO1, SPEN, LMAN1, GBP2, MAP3K7, TIMP2, LCP2, DNAJB9, NQO1, FRYL, CAMK2B, NBPF19, FCN1, DUSP4, SH3YL1, SETD5, IL2RA, C3AR1, ECI1, TWF2, DNMBP, ZNF592, CALM3, SCRN1, TNK2, PHB1, ARID2, PARVA, RNF187, SLC49A4, TRERF1, HPS1, PRKCD, CCDC102B, CHIT1, LTBR, AP3S1, DMXL2, EEF1D, MTOR, PAFAH2, UBFD1, HAGH, SDHC, CD93, GAPDH, CAST, SLC9B2, ACP5, MAF1, WSCD2, CACYBP, KIFC3, ITGA3, MYRF, CAMK1, WDR83, OSBPL9, CDC42EP5, GTF3C6, MYL6, TNFRSF1B, PRXL2B, APOO, TP53I11, MBD4, FGD1, MCM6, DHRS4L2, ALDH3A2, PRKCB, TMEM154, VPS39, PPP3CA, TRIP12, CLPX, CLEC5A, TGFBI, NAT14, BHLHE41, ANTXR1, ARHGAP1, SIPA1L2, GLS, TTL, CORO1B, VWA1, HELZ2, MARCO, ARMCX6, ABHD6, THRB, HTATIP2, EIF5, IKBKE, PIP4K2C, ERO1B, NCAPH, CFB, ABCA2, DDX17, RCAN1, NAGK, INPPL1, BCL2L1, IRAK3, KIAA0930, PDPR, ASAP1, IGF2R, RUSC2, ROCK2, MRTFA, IRF5, TNC, ANXA11, EOGT, RAB31, ACSS2, PUM1, TNFRSF10B, KMT2A, LDB1, LAMP2, CD82, SEPTIN8, PHACTR4, PPFIA1, CCL8, BUB1B, FNBP4, ADO, SCAMP2, PRDX6, TRAF6, SQLE, TYMP, HDAC6, ALDOC, FBXO38, VPS45, EIF3A, UHMK1, CEBPG, POMP, LGALS8, FNIP2, WDR62, CD9, DNASE2B, PIK3R5, BDP1, CHRNA6, KRTCAP2, DDRGK1, RIN3, ATG16L1, SORBS3, MCTP1, STIM1, VMO1, NSD1, ADAM10, S100A4, FCER2, AGRN, POLG, RBM47, RBM25, STK10, DAPK3, ZNF438, SERPINB6, TAP1, B3GNT3, SLC11A1, PRKCH, ACTN4, MAFF, MAZ, SOCS5, MYL12A, AHNAK2, SEC24A, UCK2, ARFGEF1, LILRA2, LST1, PLIN3, TRIO, KTN1, MAN1A1, ADCK2, NCF2, TNRC6A, HERC2, ST14, IL1RN, PTTG1, SMAD5, IL6ST, MARK3, BTAF1, AFF1, SP110, DHX58, UCP2, HCST, ATXN7, ATP13A2, PRKAG2, CD83, TBC1D14, CYLD, NIPBL, DPYSL3, ATP2A3, INTS13, EGLN2, OPTN, PTGER4, HERC1, VASP, FLNA, PEX6, COTL1, LMO4, CCNY, CDK11B, IL1R2, RPA1, PUM2, PGM1, IFNGR2, ARPC5, PAICS, AK5, CERS2, VPS35, TBL1XR1, ATP8A1, NBPF14, BIRC6, PDZD8, RAP2A, GTF2I, GPD2, COL24A1, SEPTIN2, RTN2, SMARCA4, LENG8, DBN1, NCK1, MORF4L1, PTS, CCL13, IDS, TMEM164, RBX1, BTBD6, NUMB, MMP7, ATP2B1, CNOT1, ANTXR2, SDHAF2, PLXNC1, UNC5B, ATP1B3, TUBB, DBI, SRSF6, TAOK3, FCER1G, APOL1, AIG1, EIF4B, SLC7A5, MPRIP, ZBTB17, JARID2, SPHK1, SPP1, ZNF462, RETREG1, PARM1, SAE1, LTBP4, CCND3, PPM1H, ARHGEF37, PGM2, RNF128, PLXND1, ARID1A, CDC37, EMILIN1, EHD3, SLC4A7, PLCG2, RGS16, RIMOC1, CFDP1, CD84, TRPV4, MYO9B, SEPTIN6, CBR1, GNPTAB, NOP2, MPZL1, IVNS1ABP, C12orf75, PRDX1, TUBB2A, FLNB, SCFD1, SBNO2, LRCH3, FERRY3, PLEK, UNC13D, MYSM1, SLC30A1, CDA, SNX1, PPP6R3, DYRK1A, KITLG, S100A11, HSPA13, SDSL, DHX38, CXCL16, ZMYND15, XPO1, PNKD, CHD8, FXYD6, PDK3, PSMD12, DHRS11, HMGN4, XPO6, THOP1, SOCS3, DEMA1, ANXA1, GAS2L1, SCARF1, HNRNPH1, GSR, ASPHD1, USP15, SH3BGRL, SYNM, CAPN2, MKI67, TMEM43, CHD9, MYO18A, ARSB, SON, ZNF655, MT1F, MS4A6A, USF3, XKR8, CYP27B1, COBLL1, TMTC4, HYOU1, FNDC3B, APC, OXCT1, IL10RB, SEC24C, TIMP3, OAF, CAPZA2, ATG9A, PLA2G7, ASCC2, GALNT1, TMEM181, UBR3, CD44, ATF4, LAMP1, MADD, MAP3K7CL, BDH1, ZBTB40, FOCAD, MMP2, CCND2, DCAF5, TM4SF1, CYP4V2, KIF22, PELI1, HM13, NSMCE2, RAB38, ITGBL1, FN3KRP, TSPAN17, PRDM1, NOS1AP, WNK1, FOLR2, MLXIP, TNIP1, WDR45, HLA-F, PLEKHJ1, ST3GAL5, ITGAV, KLHL21, PKN2, GPAT3, RHOBTB2, SORL1, VEGFA, DUSP7, UPF1, FDFT1, RC3H1, USP34, RAB1A, OXER1, NFATC1, IFNAR1, FTL, TAX1BP3, AGO2, PXN, RNF135, BBX, CPVL, HSPH1, RUFY3, ARHGAP18, AIMP1, CAB39L, PCK2, HK1, HLX, EIF2AK3, PRR14L, RNPEP, KAT2B, COMT, PLEC, RALGAPB, CTSK, FASN, KCNAB2, OSBPL7, UGP2, TUG1, GGA1, CCDC47, PPP1R7, ASAH1, RNF130, ABHD12, FEZ2, TTYH2, AP2S1, TSC22D1, CCL22, NISCH, SNX8, RBBP4, TRANK1, VGLL4, COLGALT1, RPL36, RPL3, CTCF, SPRING1, CSPG4, LYN, CFL1, UBXN7, STX11, STRADB, ASB5, ATF6B, RAPGEF3, SPSB1, WARS1, RAB6A, RPS3, ZCCHC2, IMMT, HSPG2, PLEKHA8, NRROS, KLF7, PDCD6IP, USP24, OLFML2B, RPS6KA2, SERPINA1, FECH, C3, HSD17B4, CWF19L1, TPM3, APEX1, SLC2A6, PREX1, SIPA1L1, PIP5K1C, DCHS1, NDRG2, DNMT1, NIPAL2, CYTH1, NMI, SYS1, IRGQ, RASSF4, NDUFB9, DHRS7B, TUT1, BLCAP, ARHGEF12, BMAL1, CXCL5, CEP170, SUN2, PREP, MGST3, PHACTR2, GRK6, TAF1, ACVR1B, TUBGCP6, MTMR9, PRPF39, CREG2, MGAT4A, RANBP3, PSMB6, OTUD7B, SCAMP4, SPAG9, SMTN, ABHD16A, ATP6V1A, MYO1D, MAST2, GUSB, RNF13, ARV1, MAML1, RMDN2, RSU1, HEXB, HLA-A, CC2D1B, NFE2L2, PTPRM, PTPRA, MRC2, ABHD2, PELI2, SLC37A2, CBL, GSS, TRIM69, PILRA, SLC30A3, FCHSD2, DGKI, CCRL2, IGSF3, ABHD14B, AMFR, LRRK2, ABCB9, PHKG1, JDP2, DUSP10, USP38, EHD2, ARNT2, ROCK1, NOTCH2NLA, ZNF804A, GMPR, TNFSF13, UBAP2, P2RX4, WDFY1, BLTP1, ATP13A1, PACC1, PIM1, RAB7B, IL17RA, ELF4, EXTL2, SIGLEC15, STXBP2, SRCAP, PACSIN2, FLOT2, COL7A1, LIMD2, MYL12B, MACC1, TMED3, ERBIN, SDCBP, SETX, RNF217, CD320, NFIC, TRMT6, MSRA, PSMC4, PPAN, ACE, DDIT4, SLC52A2, PIGK, SYNGAP1, ANKRD50, TSC2, PHETA1, ALAS1, CPNE1, VWA8, CCDC80, PRDM10, EVI2B, DVL1, PRP4K, MAPKAPK3, CLEC4A, TP53INP2, MICAL3, ANAPC16, GLUL, DHRS7, CELSR1, MAPK8IP3, TNN, TUBA1A, UBASH3B, TMEM63A, BAX, EBP, KDM7A, DUS1L, UBE2G2, ZCCHC4, RABEP1, SUPT4H1, C1QA, STAT5A, PGBD5, TREM2, NME1, GGA2, CRIM1, CISH, RANBP2, RENBP, DYNC1I2, PKP4, SELENOF, ARHGAP45, ADCY7, MSMO1, ST6GALNAC3, UBAC2, RNF122, SUSD3, MAN2A2, FAM219A, DDIAS, HDGF, AARS1, VPS13D, BTG1, ZEB2, USP35, SPPL2A, TMSB10, CCL23, NAP1L1, TBC1D1, SSH1, ST6GALNAC6, MAPK1, FOXP4, KMT2B, DIAPH1, VOPP1, FAM89B, GGCT, B2M, GOLGA3, DYRK3, SIRPA, AAK1, NAA50, STAT1, NHLRC3, ESYT3, LMBRD1, SH3BP1, UBL4A, SPCS1, USP8, ZC3H13, RAB5IF, TP53BP1, NCEH1, GALNT11, PCBD1, BEST1, GATD3, IFNGR1, MTX1, RFTN2, PAPSS2, CYB561A3, TTBK2, CREB3L2, GNAI2, NADK, ACY1, LARP6, TUBA1B, PTBP3, IL18, DIXDC1, EEF2, PARP6, GPD1, AKT2, DBNL, CCDC88A, MICOS10, CD46, PTPN6, ACOT2, EPB41L1, EWSR1, DHTKD1, GOLM1, SEPTIN7, STRIP2, SRSF5, ARMC7, UFC1, PIGX, BLOC1S1, MINDY1, ENG, FOSL2, PRKACA, PTPN1, VASH1, RAPH1, VDAC3, PRRC2A, CNIH3, ARAP1, CD53, SECTM1, ATAD3B, EMILIN2, CSF1, PPFIBP1, FZD1, PHRF1, USP7, MMP14, PSME1, RNH1, P2RY1, RALGAPA1, P4HA1, RHBDD2, G6PD, STYXL1, SLC39A1, LARP1, AGTRAP, BAZ2A, CYBC1, ESYT1, SLC6A12, DDIT3, TTLL4, TTYH3, PSMB10, S100A3, UAP1L1, CERT1, ATF3, VANGL2, PABPC1, SP6, ADGRE2, CMTM4, NCSTN, TNFRSF9, CLEC4E, TSPAN14, CDK6, ATP2B4, COMMD7, MDM4, MYO1F, MRPL37, TOP2A, UBE2I, TMED8, TSPAN33, IRF1, ARHGAP27, HIPK3, EDNRB, DCTN1, ZFYVE21, NDUFB6, USB1, AKAP17A, ATP2C1, ZDHHC3, PTPN18, CEMIP2, LMAN2, DST, PMFBP1, PPP1R18, F3, PIK3R6, RPRD2, TRIM21, RAB40B, RAP1GDS1, ENO2, HCFC1, SLC38A12, PJA2, PTPA, TMX4, LRRC42, MTX3, PTCRA, SREK1, AKR1B1, COL18A1, FCGR1A, SIPA1L3, SH3BGRL3, ITGAX, PRXL2A, TPP1, ZEB1, QSOX1, BNIP3, GPC4, KCNMB1, PGAP2, NPR1, SHMT2, DPYSL2, ARHGAP21, ARFGEF3, SRD5A3, LMNA, FOXO4, CPQ, CPM, EP300, TOP2B, PEA15, TLK2, ITGB2, DGLUCY, BTBD10, ARPC4, A2M, GOLGA8A, ASPH, UBQLN1, GAPVD1, ARPC1B, ATP9B, APLP2, C1S, HK3, WIPI1, JCAD, TFRC, XPC, MACROH2A2, ACTN2, MVD, CSK, ST3GAL1, CDH23, SF3B1, TMA7, WDR45B, BCL7C, TLN1, PDPN, SERPINI1, CABIN1, TRIB3, BRPF3, CACUL1, MIF, ALOX15B, NR3C1, CARD8, OGT, CD72, FBXL6, TENT2, PRR12, SLC7A8, ACSS1, NAV1, LRRC25, CTDNEP1, HS3ST1, SMCO4, TMEM243, PFKL, CLIP1, ATR, CLTC, LITAF, FAM20C, FNBP1L, CMTM3, SLC45A3, ARHGDIB, OS9, ACOT7, GNPTG, KALRN, KMT2C, EIF4G2, SEC63, IQSEC1, PRPF8, GLA, SEC16A, EHMT2, NDUFA5, CNDP2, NOTCH2NLB, DPY19L3, H2AC6, PLAUR, SEC23B, ADPRH, LARS2, LILRB1, ZNF292, PLD2, PTDSS1, PAQR4, NKTR, RGS3, PLA2G15, SATB1, SLC37A4, AK8, IKZF1, FYCO1, SPATA13, NRDC, INVS, SLC9D1, PLIN2, ANAPC7, ARFGEF2, TXNRD3, SERTAD2, ZNRD2, SEC22C, SCARB2, TNFRSF12A, RAB11FIP2, AP1S2, ABHD8, ADAMDEC1, RGS12, MSL1, IBTK, ADAM8, DLGAP4, EXTL3, NCAM1, CCL1, COPZ1, BPNT1, SEMA3E, CBLB, PLXNB2, BCL9L, TBC1D2B, CDC42, TRPV2, SULF2, AFTPH, TDP2, HNRNPDL, ENOX2, NEDD9, IFT122, DIP2A, C1QC, CD109, NECTIN4, CXCL9, ZNF704, WDR7, PC, RPS6KA1, PHTF2, STX3, SELENOW, INTS7, FAM107B, ZC3H12A, P2RY2, ZNF106, GFM1, LOC102724023, ZNF516, HSP90B1, CD164, CGNL1, FASTK, EIF3J, IFIH1, RTN1, TM6SF1, SHB, CAMSAP2, EGR2, CIAO1, MED1, MAP3K11, FURIN, MGAT5, ZKSCAN1, NOP53, CAPZB, TMEM268, ZFP91, CHD1L, BID, KAT6A, COXFA4L3, UBE2D3, KLHDC8B, NRP2, ATP6V0B, RHOQ, RPS27A, VMA22, GLIPR2, MSANTD3, PARVG, DDX42, GPSM3, CTNNA1, NPIPB12, ILF3, HK2, PSAT1, SLC1A3, G3BP2, SLC31A2, IQGAP3, PLD1, TOMM34, FTH1, PTPN11, ECM1, CYP51A1, ERMP1, UBR4, TARBP2, PVALB, PPDPF, EPB41L3, TSPYL2, SLC3A2, HSPA9, LSM11, MYOF, MAVS, DOCK5, NBPF10, SSBP3, MS4A4A, CD37, KLC1, AFF4, ASRGL1, ME2, FKBP1A, NAA40, RAP1GAP2, RESF1, PSMB3, LBH, RAB11FIP5, MT1X, GBP4, LRP1, ZNF451, TNFAIP2, NPLOC4, TPMT, GPR108, DECR1, S100A9, LPL, RARG, SFT2D1, MEF2A, GPAT2, SPG7, SPN, RHBDF1, ADGRD1, GOT1, SELENOP, TBC1D4, FAM47E-STBD1, PSD4, CSNK1A1, HMG20B, VNN1, HVCN1, ATL3, JMJD1C, RPS6, RUFY4, ZNF180, FLVCR2, TMED10, CYRIB, PLCL1, LOXL3, RCN3, NPC2, NBPF26, TPST2, PDIA4, SPATA20, ENTHD1, EIF5A, VDR, TAPBPL, DNASE1L1, COLEC12, PPP1R12A, KDM1A, RNF213, ATXN1, ZMYND11, CTTN, RNF167, COQ7, ZNF827, TPM4, MYL9, DNAJB6, CYFIP1, LRP6, HIPK2, TMEM102, PTK2B, CDK2AP1, NOL11, TANC2, ANGPTL2, SLC6A6, GMFG, NIPAL3, CEP350, CYP27A1, KIF13A, MKNK1, TTPAL, CHD2, TBC1D2, IGSF10, RPL10, VPS35L, PEX10, CELF2, ADA, TUBA4A, NDUFV2, PIEZO1, ATP1B1, MNMIP1, ARMC9, SLC1A4, TUBA8, TFEB, CD36, FJX1, PLXDC2, SYNGR1, SLC28A3, AHNAK, FLOT1, MFSD11, CHD4, IL1A, LIMD1, CYB5R1, MARS2, CCL18, ABHD4, CLMP, ANKHD1, TLK1, HECTD4, TRIP6, FPR3, RNASET2, NIPSNAP2, ANXA2, NEURL3, GON7, OCIAD2, MREG, SLC7A7, ACADVL, CRYBG1, HNRNPU, IFI6, SH3GLB1, P2RX7, F2R, FLII, PPP1CC, LACTB, INIP, MGLL, XIAP, MAPK14, MFHAS1, KIAA1191, ASXL2, CRABP2, LFNG, ANGEL1, ATG14, C2CD3, BOD1L1, G6PC3, MRPL16, CD40, SRSF1, DCBLD2, DHX9, UTP6, TATDN2, CCNA1, MED15, SGCG, ARHGAP35, GPR132, TACSTD2, DOCK2, CLSTN1, UBR7, BCAR3, DDX3X, ALDH3B1, MARCHF1, OAZ2, CXCL1, EZH1, APP, ZMIZ1, H1-10, ASPSCR1, RPL31, SQSTM1, SDHD, GBP1, SPR, CEP290, KREMEN1, PDCD10, LIMK2, TMEM117, NACA, C5AR1, ZFX, ATXN2L, PHF2, ABCB5, CD55, TRPM7, PTGR1, CD47, EIF3H, WWC1, SSR3, INF2, INSM1, MPP7, ETHE1, MRPL15, SNTB1, EIF4G1, SEPTIN9, CXCL3, CD38, RAB4B, APOBR, SIGLEC9, HTT, CBX6, ATP6V1B2, SASH3, SACS, PPP2R5D, MGAT4B, PSMD1, KCNC3, MPC2, MMP9, AHCTF1, VWA5A, STIP1, ARHGAP23, DTX4, ACP2, CCL3, ITSN2, ODC1, ARMCX3, GNG2, OCIAD1, GIPR, METTL2B, TEX2, B4GALNT3, CD300E, CCAR2, AFAP1L1, CDKN1A, LILRB3, NSD2, SH3PXD2A, NDUFS1, PDE4DIP, DIAPH2, SERPINB2, IL1B, NEU3, NUMA1, PLEKHO2, WDFY3, FAM120A, SLC48A1, MT1H, WIPF3, YIPF1, CSPG5, EXT1, DLG5, SLC39A11, ABCA1, CCZ1B, APIP, CD300LF, SRGAP3, SRGAP1, FDPS, ERGIC1, PTPN22, MYD88, SPNS2, CREBBP, CCDC92, ABCC4, AP3B1, TRPM2, STBD1, TARS2, FBP1, BMP2K, ANO10, ZDHHC18, GCLC, AP2B1, GPC1, PCNX1, CCDC9B, ADRA2B, PLD3, LATS2, ZNF638, RERE, WASF1, DDAH2, EDEM2, RAB5C, FABP3, MVK, NEK6, WDFY4, PDLIM7, HLA-DQB1, SLC4A2, CD163, RPTOR, ENTREP2, DDB1, CEP250, MAP3K4, TACC1, CYB5A, FLRT2, USP2, MAD1L1, LOC102724428, TCP1, NEK9, GSTO1, AGPAT2, GIT2, NDUFS2, RPLP0, RUBCNL, WHRN, LSP1, RGS10, CREG1, HDLBP, SCAMP3, FGD6, ITGB5, MAP7D1, SULT1C2, CTSD, ITPRIPL1, AMPD3, LDLRAP1, EPAS1, ACTR1A, SLC29A3, PPP2R2D, PFKFB2, GPR183, ORAI2, GUCY1B1, RIPOR1, TP53BP2, SEZ6L2, RPS5, ARF5, KIAA1328, FN1, IDO1, MMP19, ENSA, USP40, GOLGB1, MSR1, GOSR1, RAI14, ARPC3, LTA4H, KMT2D, CYP4X1, PBRM1, N4BP2L2, SMG1, LIF, PRUNE2, NDRG3, CLSTN3, GPR137, SCPEP1, ABCC5, PPT1, EEF1A1, FGR, TTC3, EVC, MAN2B1, HDHD5, SMCR8, GNAS, BSCL2, FKBP3, TUT7, FNBP1, PKM, VAMP8, EML4, CXCL2, C1orf226, CTBP2, EXOC6B, STAB1, UBC, CHAC1, IPO5, TRIM8, ABTB2, PSPH, CD52, LILRA6, ST6GAL1, GABARAPL1, GPR84, HTRA4, GTF2A2, CSNK1G2, MELTF, GLIPR1, TOR3A, CALM1, SLC1A5, BIN2, CHI3L1, GRB2, ALPK3, IL2RG, ZNF880, DCAKD, HAUS2, PIK3C2A, MATR3, SNX17, CLIC4, PIP5K1B, GAB2, UTP20, ADAM15, TGM2, ADH5, PRKACB, KIDINS220, TRIM54, ACACA, MFSD12, DOCK11, RPL4, WAC, ZNF407, CTSL, CD81, GALM, SGK1, KYNU, TMEM9B, ACAT2, BABAM2, DDX24, KIAA0040, TBCB, TMEM35B, AHR, LRBA, ZDHHC7, ZYX, SLC5A3, TDO2, ETV5, PEX19, MAP1A, THADA, ST7L, FYN, PWP2, TPGS2, PKIG, NIPA1, RALGDS, AGPAT3, TSFM, NMT2, PCMT1, NT5DC3, ADCY3, ITPR1, SLC12A6, SPAST, PDGFRA, ELMO2, PLEKHM1, EPG5, SCAF8, SH3BP5, DOCK3, SLC8B1, NIBAN1, MICU1, PEF1, RASSF5, ASNS, SLC38A6, SYNE1, JAK1, PHF20L1, MARCKSL1, FYB1, ARHGEF3, UBE2N, DENND4C, GPR65, ATRX, CCSAP, PIKFYVE, FMNL3, SP3, SERPINB9, FGD4, CTSS, ZZZ3, SLC30A9, GPX1, DHDDS, GABARAP, DIP2B, PKN3, PSTPIP1, CD80, CYGB, MAP4, FCMR, ASH1L, RNF139, ARAP3, RREB1, KDELR1, IDH2, TAPBP, TENT5A, DUSP2, CSNK2B, STEAP3, RTKN, PTPRO, TAF1D, NCOR1, SELENOH, NBAS, DOCK4, MTA2, IFT25, SLC39A8, MT1E, NUP98, KDM5C, SLC2A1, MCU, SEMA4D, SMARCA2, OSBPL8, WDR1, STAT6, SMC4, EIF1, RFTN1, DNAJA4, TMBIM4, EIF4A1, GSTT2B, PTPRC, PADI2, HAUS4, SPON2, ST6GALNAC2, PALLD, GSN, RNF144B, SIDT2, PRKX, MAP3K5, UVRAG, PF4, HECTD1, CAPG
